Paper: PMC6396411 (part 3 of 3)
Source: Rummagene, which extracts columns of genes from supplementary tables. Genes are given as human symbols even where the study used another organism, and not in the table's order.

Column: supp_gr.234948.118_Supplemental_Table_S7.xlsx-CENSUS-Unnamed_6
Caption: Supplemental Material
Genes (18): NSD2 PDGFRA ZFHX3 STK11 CBL CDK12 NOTCH2 NOTCH1 EPAS1 HOXD11 KAT6A ROS1 TP53 RABEP1 CIC HOXA9 IKBKB RAD51B
